Source: Rummagene, which extracts columns of genes from supplementary tables. Genes are given as human symbols even where the study used another organism, and not in the table's order.

Genes (35): ADCY7 AKNA AMIGO1 ANKRD27 ATXN1 CELSR3 COL6A2 DRC5 DTX1 GMIP HAX1 HMGXB4 IWS1 KCTD9 LARS2 MT-ND2 MTUS1 MYH14 NEK1 NFKB1 NOL4L PGAP6 PIEZO1 PPP1R16B RASGRP1 RBM27 RNH1 RUFY1 SFMBT2 SLC26A1 SNF8 SYNM TFPT TTC21A UBAC1
Column: genes-12-00001.nxml--Gene_Symbol
Caption: region, one splice site, one 5′ UTR, one intronic SNVs, and two frameshift deletions (**Table 2**)  De novo mutations observed in 51 Korean ASD triosBuild 154AMIGO1HAX1IWS1TTC21ALARS2CELSR3SLC26A1NFKB1NEK1RBM27RUFY1ATXN1TCTE1MTUS1KCTD9AKNAUBAC1PITRM1-AS1SFMBT2RNH1DTX1RASGRP1SYNMTMEM8AADCY7PIEZO1SNF8GMIPANKRD27MYH14TFPTNOL4LPPP1R16BCOL6A2HMGXB4MT-ND2

Paper: PMC7822011
